Source: Rummagene, which extracts columns of genes from supplementary tables. Genes are given as human symbols even where the study used another organism, and not in the table's order.

Genes (16): ACOT7 C1orf226 ETV6 EVL HELZ2 HIPK2 HLA-DQB2 MND1 MTMR3 NFKBIL1 PRG2 PTGDR2 SPRY2 TJAP1 WAPL ZFPM1
Column: v1.xml-Table_II-Gene

Paper: PMC5500449
